Source: Rummagene, which extracts columns of genes from supplementary tables. Genes are given as human symbols even where the study used another organism, and not in the table's order.

Genes (24): SPP1, TNC, TIMP1, CCL23, CTSD, IL6, HMOX1, CHL1, LPL, MPO, CHIT1, NPPB, CSF1, PCSK9, VEGFA, TNFSF12, CHI3L1, AZU1, PRSS2, CCL7, MMP12, CDH5, S100A12, ST6GAL1
Column: main.nxml-Table_2-Pan-coronary_Lipid_Core_Burden_Index_LCBI

Genes (17): PGF, MB, S100A12, PON3, IL1RN, SPON1, CTSD, CD274, SPP1, VEGFA, PRTN3, MMP9, OSM, CTSZ, CCL19, PCSK9, IL12B
Column: main.nxml-Table_2-Biomarkers_associated_with_both_LCBI_and_PB

Genes (5): S100A12, PCSK9, SPP1, CTSD, VEGFA
Column: main.nxml-Table_2-Unnamed_4

Genes (155): IL17RA, CTSD, CTSL, ANGPT1, PAM, CXCL6, TGM2, PRSS2, CSF1, CD59, LEP, ANG, IL10RB, SELE, TNFSF10, IL18, CHI3L1, ALCAM, ICAM1, MMP12, S100A12, CCL7, RARRES2, IGFBP3, TREML2, SPP1, IDUA, LTA, HSPG2, IL1R1, TNXB, CCL8, TNFRSF14, CD274, PGF, TNFRSF1A, EPHB4, VCAM1, CHIT1, NID1, SELL, PGLYRP1, IL20RA, TNFRSF1B, CCL23, COL1A1, MMP9, TGFBI, CCL19, LYVE1, MB, MMP7, TIE1, ST6GAL1, NOTCH3, PRELP, DPP4, CCL16, SPON1, CXCL1, CTSZ, TNFRSF9, FABP2, UMOD, OSM, AXL, SFTPD, CCL2, CCL3, CCL25, CASP3, TIMP1, PROC, COL18A1, CCL11, IL12B, CXCL11, CXCL10, MMP2, CD8A, CCL4, ANPEP, CCL13, NOTCH1, VASN, ENG, TEK, CD40, AMBP, CD163, PTPRS, FAS, IL10, LPL, CDH5, COMP, LCN2, TIMP4, HAO1, FABP4, REG3A, IL1RN, HMOX1, TNF, STK4, CHL1, TRRAP, CDH1, CD6, MMP3, ICAM2, NPPB, THBS4, CXCL5, NCAM1, ADA, TNFSF11, NRP1, IL17A, IGFBP7, AOC3, PCSK9, CD93, CCL24, TNC, TNFRSF11B, AZU1, DECR1, VEGFD, CCL20, GAS6, PON3, TNFRSF10C, LTBR, MPO, TGFBR3, STAMBP, ANGPTL3, CNTN1, ITGB2, SELPLG, TNFSF12, DCN, PLXNB2, ICAM3, ITGAM, KIT, SIRT2, CCL15, PRTN3, SELP, VEGFA, PECAM1, IL6R, IL6
Column: mmc1.docx-3-179_circulating_protein_biomarkers_measured

Genes (157): CD8A, CCL20, PRSS2, TNFRSF11B, DECR1, MPO, TNF, CTSD, TNFRSF9, TNFRSF1A, IL20RA, LCN2, PTPRS, HAO1, CXCL8, FAS, PGF, IL17RA, CCL2, THBS4, OSM, CCL16, COMP, IL36R, TIE1, AZU1, CCL8, NOTCH1, CHL1, CCL19, IDUA, PECAM1, CXCL5, KIT, REG3A, LTA, ANGPT1, PON3, ITGAM, ITGB2, PRELP, CCL23, TNFSF10, CNTN1, CD274, PCSK9, IGFBP3, TNFRSF14, TGFBR3, DCN, CD59, SELP, DPP4, VEGFA, IL6R, COL1A1, TREML2, MMP12, CD6, VCAM1, UMOD, SELPLG, AMBP, TNFRSF1B, CXCL1, HMOX1, RARRES2, PAM, TNFRSF10C, ICAM3, SPP1, AXL, IL10, IL17A, ST6GAL1, CD163, LEP, IL1RN, NID1, CCL11, COL18A1, PGLYRP1, CHI3L1, AOC3, STAMBP, CTSL, PROC, CCL3, MMP9, MMP3, TRRAP, IL18, IL1R1, CXCL11, VEGFD, NRP1, ACE2, SIRT2, SFTPD, CCL13, CCL25, VASN, CDH5, FABP4, ANGPTL3, ICAM2, CTSZ, CCL4, CD93, MB, GAS6, FABP2, IGFBP7, IL10RB, TIMP1, HSPG2, PRTN3, CASP3, IL12B, NCAM1, TGM2, LYVE1, NPPB, S100A12, CCL24, CDH1, EPHB4, TIMP4, TEK, LPL, CCL7, CSF1, TNXB, ADA, SPON1, CHIT1, CD40, MMP7, TNFSF12, TGFBI, CXCL10, ANG, ENG, ICAM1, CCL15, ALCAM, SELE, SELL, MMP2, ANPEP, IL6, PLXNB2, LTBR, TNFSF11, CXCL6, TNC, STK4
Column: mmc1.docx-4-Adjusted_Linear_Regression_results_of_Biomarkers_and_Imaging_Outcomes

Paper: PMC12155917
